Source: Rummagene, which extracts columns of genes from supplementary tables. Genes are given as human symbols even where the study used another organism, and not in the table's order.

Genes (5): MARS1 GJB1 PMP22 SH3TC2 MPZ
Column: molce-39-5-382.nxml--Type
Caption: reported in several global human genome databases, such as dbSNP144, 1000G, ESP, and ExAC (**Table 3**)  Characterization of novel pathogenic mutationsdbSNP144PMP22SH3TC2p.G1091VMPZp.Y88HGJB1SPTLC2DCTN1

Genes (8): DCTN1 MFN2 PMP22 MPZ TEAD1 SPTLC2 SH3TC2 GJB1
Column: molce-39-5-382.nxml--Gene

Genes (6): SPTLC2 DCTN1 SH3TC2 GJB1 PMP22 MPZ
Column: molce-39-5-382.nxml--Genes

Paper: PMC4870185
